Gene lists read by software from the paper's tables and supplementary files (Rummagene). Names were converted to human gene symbols, whatever the organism studied; row order is not kept.

Genes (1744): A4GALT, ABCA5, ABCA9, ABCB1, ABCC12, ABCC9, ABCD2, ABCD4, ABHD12, ABHD5, ABL2, ABRACL, ABRAXAS2, ABTB2, ACAA2, ACAD11, ACADSB, ACAP3, ACBD4, ACBD6, ACCS, ACKR4, ACMSD, ACSS1, ACSS3, ACTR3, ACTRT2, ACYP1, ADA2, ADAM11, ADAM22, ADAM32, ADAM9, ADAMTS2, ADAP2, ADCK1, ADCY7, ADGRA2, ADGRB2, ADGRB3, ADGRE1, ADHFE1, ADIPOR2, ADPRS, AFDN, AFMID, AGO1, AGO3, AGO4, AGRN, AGTRAP, AHI1, AHSA1, AJAP1, AK3, AK4, AKAP7, AKAP8, AKAP8L, AKAP9, AKR7A2, AKTIP, ALDH4A1, ALDH6A1, ALDH8A1, ALDH9A1, ALG10B, ALG5, ALKBH1, ALKBH3, ALOX5AP, ALX1, ALX4, ALYREF, AMER2, AMZ2, ANAPC1, ANAPC11, ANGEL1, ANGPTL1, ANGPTL7, ANK1, ANKEF1, ANKFN1, ANKIB1, ANKRD13D, ANKRD27, ANKRD28, ANKRD45, ANKRD65, ANO10, ANO2, ANO3, ANO5, ANXA6, AOX1, AP3M2, AP3S1, APBA1, API5, APIP, APMAP, APOBEC4, APOH, APOOL, AQP3, AQP7, AREL1, ARFGAP3, ARFGEF3, ARG1, ARHGAP18, ARHGAP20, ARHGAP28, ARHGDIA, ARHGEF16, ARHGEF5, ARL14EP, ARL14EPL, ARL16, ARMC1, ARPC5, ARR3, ARSG, ARSI, ASF1A, ASH2L, ASPH, ASPSCR1, ASTE1, ASTN1, ATAD5, ATG12, ATG7, ATL2, ATOX1, ATP10D, ATP2B1, ATP2B2, ATP2C1, ATP6V0B, ATP6V1E1, ATP8A2, ATP8B1, ATPSCKMT, AURKAIP1, AVEN, AXIN2, AZI2, B3GALT6, B3GAT2, B3GLCT, B4GALNT3, B4GALT2, BAG4, BAHCC1, BAIAP2, BATF, BBOF1, BBOX1, BCAT1, BCKDHB, BCL10, BCL2L11, BCL2L13, BCLAF1, BFSP2, BHLHE22, BHLHE41, BID, BMAL2, BMP2, BPGM, BPTF, BRCA2, BRD4, BRD7, BRF2, BRINP2, BRINP3, BRWD3, BTBD17, BTBD3, BTD, BTG1, BUB1, BUB3, BZW1, C1QL2, C1QL3, C1QTNF1, C1QTNF12, C2CD5, CA6, CA8, CABP4, CACHD1, CACNA1C, CACNA1E, CACNA2D4, CACNG1, CACNG4, CACYBP, CALD1, CAMK2A, CAMK2G, CAMK2N1, CANX, CAPN7, CAPNS2, CAPRIN1, CAPZB, CARD14, CARNS1, CASP9, CASZ1, CAT, CBLN1, CBX2, CBX4, CBX8, CBY3, CCDC112, CCDC137, CCDC169, CCDC24, CCDC27, CCDC28A, CCDC33, CCDC40, CCDC43, CCDC57, CCDC59, CCDC68, CCDC69, CCDC77, CCDC93, CCK, CCKAR, CCN1, CCN2, CCNA1, CCNE1, CCNT2, CCR4, CCR9, CCT5, CD34, CD44, CD59, CD74, CD79B, CD9, CD93, CDA, CDC20, CDC37L1, CDC42EP4, CDC50A, CDCA8, CDCP1, CDH6, CDH9, CDK14, CDK5R1, CDK8, CDKN1A, CDO1, CDV3, CDX1, CDX2, CEBPA, CEBPG, CECR2, CELF4, CELSR1, CENPL, CENPW, CEP104, CEP112, CEP152, CEP290, CEP350, CEP43, CEP85L, CEP89, CEP95, CERK, CFAP144, CFAP53, CFAP57, CFLAR, CHD5, CHD7, CHD9, CHGB, CHM, CHMP6, CHN2, CHRM5, CHST15, CHST8, CIPC, CITED2, CLCA2, CLCF1, CLCN4, CLCN6, CLDN12, CLEC14A, CLEC3B, CLK1, CLK4, CLSPN, CLSTN1, CLVS1, CLVS2, CMAS, CMC1, CMTM6, CMTM7, CMTM8, CNBP, CNMD, CNOT10, CNOT6, CNPY3, COG1, COIL, COL12A1, COL16A1, COL19A1, COL23A1, COL24A1, COL8A2, COL9A1, COL9A2, COLGALT2, COLQ, COMMD10, COMMD8, COMMD9, COP1, COPS2, COQ6, CORIN, CORO1B, CPAP, CPNE4, CPNE8, CPTP, CPVL, CPXM2, CREB5, CRH, CRIP1, CRIP2, CRLF3, CRLS1, CRNKL1, CROT, CRTAP, CSF1R, CSF3R, CSNK1D, CST7, CSTF2, CTBP2, CTBS, CTIF, CTNNB1, CTRC, CTXN2, CUBN, CUL9, CXCR4, CXCR6, CYLD, CYSLTR1, CYTH1, DACH2, DARS1, DARS2, DAZL, DBF4, DCAF12, DCAKD, DCBLD1, DCC, DCDC1, DCLK1, DCN, DCP1B, DCTN4, DDAH1, DDHD2, DDX18, DDX19B, DDX28, DDX5, DEPDC1, DFFA, DFFB, DGKE, DHRS3, DHX9, DIAPH2, DISP3, DKK4, DLGAP1, DLGAP3, DLL1, DLST, DMAP1, DMD, DMRT1, DMRT2, DMXL1, DNAAF19, DNAH17, DNAI1, DNAI2, DNAI3, DNAI4, DNAI7, DNAJA2, DNAJC13, DNAJC16, DNAJC24, DNAJC6, DNALI1, DNASE2B, DOCK8, DOP1A, DPEP2, DPH3, DPP10, DPY19L3, DRAXIN, DROSHA, DSTN, DTD1, DTWD1, DTWD2, DUS1L, DUS2, DUSP11, DUSP6, DUT, DVL1, DYM, DYNC1LI1, DYNLT2, DZANK1, EAF1, EBNA1BP2, ECHDC1, ECT2L, EDA, EDEM3, EEF1AKMT1, EEF1AKMT2, EFCAB6, EFHB, EFHD2, EFTUD2, EHF, EIF1B, EIF2AK4, EIF2B2, EIF3F, EIF4EBP1, ELAC1, ELF1, ELF5, ELOVL1, ELOVL4, ELP4, EMC1, EMC7, EN1, ENDOV, ENGASE, ENO1, ENPP1, ENPP3, ENPP7, ENTPD3, ENTPD5, ENTPD6, ENTREP1, EOMES, EPB41L2, EPB41L3, EPYC, ERC1, ERLIN2, ERMP1, ERN1, ESF1, ESRP2, ESRRB, ETFRF1, ETNK1, ETV7, EVA1B, EVX1, EXOSC10, EXOSC7, EXOSC8, EXT2, EYA4, FABP7, FAM135A, FAM13B, FAM161B, FAM163A, FAM171A1, FAM171A2, FAM184A, FAM20A, FAM20B, FAM219A, FAM227B, FAM53B, FANCF, FASN, FAT2, FBLN7, FBN1, FBXL14, FBXL15, FBXO2, FBXO3, FBXO33, FBXO6, FCF1, FDX1, FECH, FEM1C, FERMT1, FGD2, FGF7, FGF9, FGFR1, FGFR1OP2, FHAD1, FHL2, FHL3, FIBIN, FILIP1, FJX1, FKBP14, FLRT3, FLT1, FLT3, FLVCR2, FMNL1, FOS, FOXA1, FRMD3, FRY, FSCN2, FSHB, FSIP1, FTO, FXN, FYCO1, FZD1, FZD2, G3BP1, GAA, GABRA2, GABRA4, GABRB1, GABRD, GABRG1, GADD45A, GALK2, GALM, GALNT15, GARRE1, GAS2, GASK1A, GBF1, GCC2, GCGR, GEMIN2, GEMIN6, GFAP, GFPT2, GGCT, GH1, GINS1, GINS4, GJA1, GJA4, GJB3, GJC1, GK, GKAP1, GLB1, GLIS3, GLRA1, GM2A, GNA13, GNB1, GNG12, GNG5, GNL2, GNMT, GOLGA7, GOLT1B, GOPC, GP9, GPAT4, GPATCH1, GPATCH2L, GPATCH8, GPCPD1, GPD1L, GPI, GPR108, GPR142, GPR152, GPR157, GPR174, GPR176, GPR26, GPR31, GPR39, GPR52, GPRC5C, GPS1, GPT2, GPX3, GRAMD4, GRIK3, GRK2, GRN, GSTZ1, GSX1, GTF3A, GTPBP10, GTSE1, GYS2, GZF1, H6PD, HACL1, HAO1, HBS1L, HDDC2, HDHD5, HDX, HEATR3, HEBP2, HECA, HELLS, HELZ, HES5, HEXIM1, HEY2, HGS, HIBADH, HIF1AN, HIGD1B, HINT3, HLF, HMCN1, HMGB1, HMGN3, HMGXB3, HMX2, HMX3, HNRNPA0, HNRNPAB, HNRNPH1, HNRNPLL, HOXA1, HOXA10, HOXA11, HOXA13, HOXA2, HOXA3, HOXA4, HOXA5, HOXA6, HOXA7, HOXA9, HRH1, HSD17B12, HSD17B4, HSF2, HSPH1, HTR1B, HTR6, HTRA1, HYCC2, HYI, IAPP, IARS1, IBTK, IDNK, IDO1, IDO2, IER5, IFFO2, IFNGR1, IFT43, IFT88, IGBP1, IKBKB, IKZF5, IL12RB2, IL17D, IL17RA, IL1RAPL1, IL20RA, IL22RA2, IL23R, IMMP1L, IMPG1, INPP5B, INSIG2, INSL5, INSM1, INTS11, INTS13, IPO13, IRAG2, IRAK1BP1, IRF2BPL, IRX3, IRX5, IRX6, ISCA2, ISLR, ISLR2, ISM1, ISM2, ISY1, ITFG1, ITGA2B, ITGA8, ITM2A, ITPR2, IVNS1ABP, JAG1, JAK1, JAK2, JAZF1, JDP2, KANK1, KAT2B, KAT6A, KATNAL1, KATNBL1, KAZN, KCNA10, KCNA2, KCNA3, KCNA4, KCNAB2, KCNH8, KCNIP3, KCNJ16, KCNJ2, KCNJ8, KCNQ4, KCNU1, KCNV2, KCTD15, KCTD18, KCTD20, KDM2A, KDM4A, KDM5A, KERA, KIAA0319L, KIAA0408, KIAA1143, KIAA1328, KIAA1614, KIAA2013, KIF15, KIF16B, KIF18A, KIF18B, KIF19, KIF1B, KIF21A, KIF24, KIF25, KIF27, KITLG, KIZ, KL, KLHDC3, KLHL17, KLHL20, KLHL3, KLHL4, KMT2E, KPNA2, KRAS, KRIT1, L3MBTL3, LAMA1, LAMA2, LAMC1, LAMC2, LAMP5, LARS2, LATS2, LCA5, LCT, LDHB, LDLRAD3, LEPR, LEPROT, LETM2, LHPP, LHX4, LIMD1, LIMS1, LIN52, LIN7A, LIPG, LMBRD1, LMNTD1, LMO2, LMTK1, LNX2, LONP2, LOXL1, LPAR3, LPAR4, LPCAT2, LRP3, LRPAP1, LRRC30, LRRC38, LRRC3B, LRRC45, LRRC47, LRRC4C, LRRC52, LRRD1, LRRIQ1, LRRN4, LRTM2, LSM1, LSM10, LSM14A, LSM7, LTBP2, LTC4S, LUM, LUZP2, LYPD1, LZIC, LZTFL1, MAB21L1, MACROD2, MAD2L2, MAFG, MAL, MAML1, MAN1A1, MANEAL, MAP2K6, MAP3K14, MAP3K19, MAP3K5, MAP7, MAP7D1, MAPK4, MAPK9, MARCHF6, MARCO, MASP2, MBD2, MBIP, MCAT, MCM6, MCM8, MCMDC2, MCOLN2, MCOLN3, MCRIP1, ME1, ME2, MEA1, MEAF6, MED21, MED23, MED8, MEDAG, MERTK, METTL15, METTL25, METTL6, MEX3C, MFN2, MGAT4B, MGAT4C, MGAT5, MGME1, MGST3, MIA2, MIB2, MICAL3, MICOS10, MICU2, MID1, MIER1, MILR1, MINDY3, MIPOL1, MKKS, MKRN2, MLANA, MLH3, MMD, MMEL1, MMP2, MMP23B, MOB1A, MORN1, MOXD1, MPHOSPH8, MPL, MPPED1, MPPED2, MRPL12, MRPL16, MRPL2, MRPL20, MRPL3, MRPL57, MRPS14, MRPS15, MRPS5, MRPS9, MRTO4, MSH5, MTA1, MTCH1, MTCL3, MTERF1, MTF1, MTFR1, MTFR2, MTHFD2, MTHFR, MTIF3, MTMR6, MTOR, MTRF1, MTUS2, MUL1, MXRA8, MYADML2, MYB, MYBL1, MYEF2, MYF5, MYF6, MYL12B, MYLK3, MYO1D, MYO5B, MYO6, MYORG, MYOT, MYOZ1, MYOZ3, MYRIP, N4BP1, N4BP2L1, NAA16, NAA20, NADK, NALF2, NAPB, NARS1, NAT10, NBEA, NBL1, NCDN, NCF2, NCK2, NCKAP5, NCOA7, NDST1, NDST2, NDUFAF5, NDUFB3, NDUFB8, NEK10, NEK11, NEK9, NELL1, NETO2, NFATC3, NFKB2, NFYC, NGB, NGLY1, NHSL1, NIBAN1, NIF3L1, NINJ2, NINL, NKAIN2, NKAIN3, NKD1, NKIRAS1, NKX1-2, NKX2-1, NKX2-2, NKX2-4, NKX2-8, NKX6-3, NME5, NMNAT1, NMNAT2, NMT1, NMT2, NMUR2, NOC2L, NOD1, NOG, NOL11, NOL6, NOL8, NOLC1, NOTUM, NOX1, NOXRED1, NPB, NPC2, NPHP3, NPHP4, NPHS2, NPL, NPLOC4, NPPB, NPTX1, NR1D2, NSD3, NTF3, NTS, NUDT19, NUDT2, NUP58, NUS1, ODF2L, OGN, OLFM4, OLIG3, OMD, ONECUT2, ORC2, ORC6, OSBP, OSBPL10, OSCP1, OTUD3, OVOL2, OXNAD1, OXSM, P2RY4, P4HB, PACS2, PACSIN2, PAK5, PAMR1, PAN3, PANK4, PAPPA2, PARP4, PARVB, PARVG, PATL1, PAX1, PAX2, PAX6, PAX9, PCDH17, PCDH19, PCDH7, PCDH8, PCTP, PCYT2, PDC, PDCD2L, PDCD5, PDE3A, PDE4B, PDE6G, PDE7A, PDE7B, PDGFRB, PDHX, PDLIM1, PDPN, PDS5B, PDX1, PDZD11, PECAM1, PEF1, PEPD, PET117, PEX10, PEX14, PEX26, PEX6, PEX7, PGD, PGF, PGGT1B, PGLYRP2, PGM3, PGS1, PHF10, PHIP, PHKB, PHYKPL, PI16, PIK3C3, PIK3CD, PIK3R4, PINK1, PIP5K1B, PITPNC1, PITX3, PKD2L1, PKD2L2, PKIB, PLA2G15, PLA2G4A, PLAT, PLCB1, PLCB4, PLCD3, PLCH2, PLCL1, PLCL2, PLEKHA1, PLEKHA2, PLEKHA8, PLEKHF1, PLEKHM1, PLEKHN1, PLGRKT, PLN, PLOD1, PLPBP, PLPP5, PLXNA2, PML, PNN, POC1B, POF1B, POFUT4, POLD4, POLG2, POLI, POLR1B, POLR3F, POMGNT2, POMP, POMT2, POP4, POU3F4, PP2D1, PPARG, PPFIA2, PPFIBP1, PPIL3, PPP1CA, PPP1R27, PPP1R3A, PPP2R5D, PPP3CB, PRDM16, PRDM2, PRG4, PRKACB, PRKAR1A, PRKCA, PRKCZ, PROM2, PRR15, PRR5L, PRSS35, PRXL2B, PSD, PSMB2, PSMD11, PSMD12, PSPC1, PSTK, PTER, PTK7, PTP4A2, PTPRCAP, PTPRF, PTPRK, PTPRQ, PUM3, PUSL1, PYGB, PYROXD1, QSOX1, R3HDM1, RAB11FIP1, RAB11FIP4, RAB27B, RAB2A, RAB3GAP1, RAB44, RAB5A, RABGAP1L, RAC3, RACK1, RAD52, RAD9A, RAF1, RAG1, RAG2, RALGAPA2, RALGPS2, RANBP2, RARB, RASAL2, RASAL3, RASGEF1C, RASL11A, RASSF8, RASSF9, RAVER2, RBBP9, RBFOX3, RBL2, RBM22, RBP7, RC3H1, RCL1, RCN1, RDX, RECQL, REP15, REPS1, RER1, RERE, RFC3, RFNG, RFTN1, RFX3, RFX6, RFXAP, RGCC, RGL1, RGS16, RGS18, RGS8, RGS9, RGS9BP, RGSL1, RHBDL3, RHOT1, RHPN2, RIC1, RIMS3, RIN2, RNASEL, RNASET2, RNF130, RNF135, RNF146, RNF17, RNF186, RNF2, RNF207, RNF213, RNF217, RNF223, RNF6, ROR1, ROS1, RPE65, RPF1, RPGRIP1L, RPL15, RPL17, RPL21, RPL22, RPS12, RPS14, RPS6KA2, RPS6KA6, RPS6KB2, RPS6KL1, RPSA, RPTOR, RRBP1, RRP36, RRS1, RSPO1, RSPO3, RSU1, RUFY1, RUNDC3B, RWDD2A, RXFP2, RYR3, SACM1L, SALL1, SAMD11, SAMD3, SAMM50, SAP18, SATB1, SATB2, SCD, SCN4A, SCPEP1, SCRN1, SCUBE1, SDF4, SDK2, SEC16B, SEC23A, SEC24C, SEC31B, SECISBP2L, SEL1L2, SEMA6A, SEMA6D, SENP6, SERBP1, SERINC1, SERPINC1, SERTM1, SF3A3, SFPQ, SFRP1, SGIP1, SGK1, SGK3, SGO1, SGO2, SGSH, SH3BGRL, SH3BGRL2, SH3BP5, SHANK2, SHC4, SHCBP1, SHCBP1L, SHISA2, SHISAL1, SIAH1, SIRT7, SKA1, SKA3, SKAP2, SLC12A1, SLC12A4, SLC16A3, SLC16A6, SLC17A6, SLC18B1, SLC1A1, SLC1A2, SLC24A3, SLC24A5, SLC25A10, SLC25A18, SLC25A21, SLC25A33, SLC25A38, SLC25A40, SLC26A11, SLC2A12, SLC2A13, SLC2A5, SLC35D3, SLC35E2B, SLC35F1, SLC35F5, SLC36A1, SLC38A10, SLC39A11, SLC46A3, SLC4A5, SLC4A7, SLC5A12, SLC5A7, SLC66A1, SLC6A1, SLC6A11, SLC6A12, SLC6A13, SLC6A15, SLC6A2, SLC6A20, SLC6A7, SLC6A9, SLC7A1, SLC7A10, SLC7A9, SLC8A1, SLCO1A2, SLCO1B3, SLCO1C1, SLIRP, SLX4IP, SMAD4, SMAD7, SMAD9, SMAP1, SMAP2, SMARCA2, SMG7, SMIM1, SMIM12, SMIM3, SMOC2, SMPDL3A, SMURF2, SNAP25, SNAP91, SNIP1, SNRK, SNW1, SNX10, SNX20, SNX5, SOAT1, SOCS3, SORBS1, SOX5, SOX9, SPARC, SPART, SPATA1, SPATA6L, SPATS2L, SPSB1, SPTLC2, SPTLC3, SQSTM1, SRF, SRI, SRM, SRP14, SRPK2, SRPX2, SRSF3, SRSF7, SSH3, SSPN, SSTR1, SSTR2, SSTR4, SSU72, SSX2IP, ST3GAL3, ST6GAL2, ST8SIA1, ST8SIA3, ST8SIA6, STAMBP, STAR, STARD13, STEAP1, STEAP2, STEAP4, STIM2, STK38, STK38L, STK40, STOML1, STRA6, STX3, STX6, STX7, STXBP4, SUGT1, SULT4A1, SUPT20H, SUSD5, SUZ12, SVIP, SWT1, SYDE2, SYN2, SYNDIG1, SYNDIG1L, SYNPO, SYNPO2L, SYTL4, SZT2, TAAR1, TAAR5, TAB3, TACC1, TAMM41, TARDBP, TASP1, TAX1BP1, TBC1D10C, TBC1D16, TBC1D19, TBC1D21, TBC1D22A, TBC1D32, TBC1D5, TBC1D9B, TBPL1, TBX22, TCAIM, TCF21, TCF4, TCN1, TCOF1, TDRD12, TDRD5, TEFM, TEKT2, TENT4B, TENT5A, TENT5D, TEPSIN, TET3, TEX2, TEX26, TFAP2E, TGFB3, TGFBRAP1, TGM4, THBD, THBS1, THBS2, THEMIS, THRAP3, THRB, THSD7B, THUMPD2, TICAM2, TIE1, TIMP2, TIMP4, TINAGL1, TJP2, TK1, TM2D2, TM7SF3, TMC2, TMC6, TMCO4, TMED10, TMED7, TMED8, TMEM100, TMEM108, TMEM121B, TMEM125, TMEM158, TMEM163, TMEM200A, TMEM200C, TMEM201, TMEM235, TMEM240, TMEM35B, TMEM51, TMEM52, TMEM63C, TMPPE, TMTC2, TMTC3, TMX4, TNFAIP3, TNFAIP8, TNFRSF18, TNFRSF1B, TNFRSF8, TNIP1, TNMD, TNN, TNR, TOM1L1, TOP2B, TOPAZ1, TOPBP1, TOR1AIP1, TOR1AIP2, TOR3A, TOX3, TP73, TPBG, TPD52L1, TPGS2, TPR, TPRG1L, TRAF6, TRAK1, TRAPPC3, TRAPPC6B, TRDMT1, TRIL, TRIM25, TRIM36, TRIM41, TRIM44, TRIM55, TRIP10, TRMT11, TRMT1L, TRMT6, TRMU, TSEN15, TSEN2, TSHZ3, TSPAN10, TSPAN19, TSPAN6, TSPO, TTC17, TTC34, TTK, TTL, TTLL1, TTLL12, TTLL2, TTLL5, TTLL7, TTPA, TTYH2, TXLNB, TXNL1, TYW5, UBA2, UBA5, UBAP1, UBAP2, UBE2E1, UBE2E2, UBE2J2, UBE2R2, UBE2U, UBE3D, UBE4B, UBIAD1, UBL3, UBQLN1, UBR4, UBXN10, UBXN4, UCK2, ULK4, UNC5D, UNC93A, URI1, USP18, USP36, USP54, USPL1, UTP11, UTP6, UXS1, VASH1, VAV1, VCF1, VCPIP1, VDAC3, VGLL2, VIM, VIPAS39, VLDLR, VNN1, VPS13D, VPS35, VRTN, VSTM2B, VSX1, VSX2, VWA1, VWA5B1, VWA8, VWF, WASF3, WBP4, WDR27, WDR7, WDR88, WIPF3, WIPI1, WIZ, WNK1, WNT5B, WNT8B, WRAP73, WTIP, WWC3, XCR1, XKRX, XPO4, XPR1, XRN2, YLPM1, YRDC, YTHDF3, ZBTB14, ZBTB37, ZC2HC1C, ZC3H12A, ZC3H12C, ZC3H6, ZCWPW2, ZDHHC20, ZDHHC22, ZDHHC3, ZMAT4, ZMYM2, ZMYM4, ZNF207, ZNF385D, ZNF410, ZNF423, ZNF507, ZNF536, ZNF703, ZNF711, ZNF804B, ZNG1A, ZNRF2, ZRANB1, ZRANB3, ZSWIM8
Column: supp_evv119_Supplemenmtary_Tables.xlsx-SupplementaryTableS1-C_picta_Gene_Name
Caption: Supplementary Data

Genes (1617): ABCA5, ABCA9, ABCB1, ABCC9, ABCD2, ABCD4, ABHD12, ABHD5, ABL2, ABRACL, ABRAXAS2, ABTB2, ACAA2, ACAD11, ACADSB, ACAP3, ACBD6, ACCS, ACKR4, ACMSD, ACSS1, ACSS3, ACTR3, ACTRT2, ACYP1, ADA2, ADAM11, ADAM22, ADAM32, ADAM9, ADAMTS2, ADAP2, ADCK1, ADCY7, ADGRA2, ADGRB2, ADGRB3, ADHFE1, ADIPOR2, ADPRS, AFDN, AFMID, AGO1, AGO3, AGO4, AGRN, AGTRAP, AHI1, AHSA1, AJAP1, AK3, AK4, AKAP7, AKAP8, AKAP8L, AKAP9, AKR7A2, AKTIP, ALDH4A1, ALDH6A1, ALDH8A1, ALDH9A1, ALG10B, ALG5, ALKBH1, ALKBH3, ALOX5AP, ALX1, ALX4, ALYREF, AMER2, ANAPC1, ANGEL1, ANGPTL1, ANGPTL7, ANK1, ANKEF1, ANKFN1, ANKIB1, ANKRD27, ANKRD28, ANO10, ANO2, ANO3, ANO5, ANXA6, AOX1, AP3M2, AP3S1, APBA1, API5, APIP, APMAP, APOBEC4, APOH, APOOL, AQP3, AQP7, ARFGAP3, ARFGEF3, ARHGAP18, ARHGAP20, ARHGAP28, ARHGDIA, ARHGEF16, ARL14EP, ARL14EPL, ARL16, ARMC1, ARPC5, ARR3, ARSG, ARSI, ASF1A, ASH2L, ASPH, ASPSCR1, ASTE1, ASTN1, ATAD5, ATG12, ATG7, ATL2, ATOX1, ATP10D, ATP2B1, ATP2B2, ATP2C1, ATP6V0B, ATP6V1E1, ATP8A2, ATP8B1, ATPSCKMT, AURKAIP1, AVEN, AXIN2, AZI2, B3GALT6, B3GAT2, B3GLCT, B4GALNT3, B4GALT2, BAG4, BAHCC1, BAIAP2, BATF, BBOF1, BBOX1, BCAT1, BCKDHB, BCL10, BCL2L13, BCLAF1, BFSP2, BHLHE22, BHLHE41, BID, BMAL2, BMP2, BPGM, BPTF, BRCA2, BRD4, BRD7, BRF2, BRINP2, BRINP3, BRWD3, BTBD17, BTBD3, BTD, BTG1, BUB1, BUB3, BZW1, C1QL3, C1QTNF1, C1QTNF12, CA6, CA8, CABP4, CACHD1, CACNA1C, CACNA1E, CACNA2D4, CACNG1, CACNG4, CACYBP, CALD1, CAMK2A, CAMK2G, CAMK2N1, CANX, CAPN7, CAPNS2, CAPRIN1, CAPZB, CASP9, CASZ1, CAT, CBLN1, CBX2, CBX4, CBX8, CCDC112, CCDC137, CCDC169, CCDC27, CCDC28A, CCDC33, CCDC40, CCDC43, CCDC57, CCDC59, CCDC69, CCDC77, CCDC93, CCK, CCKAR, CCN1, CCN2, CCNA1, CCNE1, CCNT2, CCR4, CCR9, CCT5, CD34, CD44, CD59, CD74, CD79B, CD9, CD93, CDA, CDC20, CDC37L1, CDC42EP4, CDC50A, CDCP1, CDH6, CDH9, CDK14, CDK5R1, CDK8, CDKN1A, CDO1, CDV3, CDX1, CDX2, CEBPA, CEBPG, CECR2, CELF4, CELSR1, CENPL, CENPW, CEP104, CEP112, CEP152, CEP290, CEP350, CEP43, CEP85L, CEP89, CEP95, CERK, CFAP144, CFAP57, CFLAR, CHD5, CHD7, CHD9, CHGB, CHM, CHMP6, CHN2, CHRM5, CHST15, CHST8, CIPC, CITED2, CLCA2, CLCN4, CLCN6, CLDN12, CLEC3B, CLK1, CLK4, CLSPN, CLSTN1, CLVS1, CLVS2, CMAS, CMC1, CMTM6, CMTM7, CMTM8, CNBP, CNMD, CNOT10, CNOT6, CNPY3, COG1, COIL, COL12A1, COL16A1, COL19A1, COL23A1, COL24A1, COL8A2, COL9A1, COL9A2, COLQ, COMMD10, COMMD8, COMMD9, COP1, COPS2, COQ6, CORIN, CPAP, CPNE4, CPNE8, CPTP, CPXM2, CREB5, CRH, CRIP1, CRIP2, CRLF3, CRLS1, CRNKL1, CROT, CRTAP, CSF3R, CSNK1D, CST7, CSTF2, CTBP2, CTBS, CTIF, CTNNB1, CTRC, CTXN2, CUBN, CUL9, CXCR4, CYLD, CYSLTR1, CYTH1, DACH2, DARS1, DARS2, DAZL, DBF4, DCAF12, DCAKD, DCBLD1, DCDC1, DCLK1, DCN, DCP1B, DCTN4, DDAH1, DDHD2, DDX18, DDX19B, DDX28, DDX5, DEPDC1, DFFA, DFFB, DGKE, DHRS3, DIAPH2, DISP3, DLGAP1, DLGAP3, DLL1, DLST, DMAP1, DMD, DMRT1, DMRT2, DMXL1, DNAAF19, DNAH17, DNAI1, DNAI2, DNAI3, DNAI4, DNAI7, DNAJA2, DNAJC13, DNAJC16, DNAJC24, DNAJC6, DNALI1, DNASE2B, DOCK8, DOP1A, DPEP2, DPH3, DPP10, DPY19L3, DRAXIN, DROSHA, DSTN, DTD1, DTWD1, DTWD2, DUS1L, DUS2, DUSP11, DUSP6, DUT, DVL1, DYM, DYNC1LI1, DYNLT2, DZANK1, EAF1, EBNA1BP2, ECHDC1, EDA, EDEM3, EEF1AKMT1, EEF1AKMT2, EFCAB6, EFHB, EFHD2, EFTUD2, EHF, EIF1B, EIF2AK4, EIF2B2, EIF3F, EIF4EBP1, ELF1, ELF5, ELOVL1, ELOVL4, ELP4, EMC1, EMC7, EN1, ENDOV, ENGASE, ENO1, ENPP1, ENPP3, ENPP7, ENTPD3, ENTPD5, ENTPD6, ENTREP1, EOMES, EPB41L2, EPB41L3, EPYC, ERC1, ERLIN2, ERMP1, ERN1, ESF1, ESRP2, ESRRB, ETFRF1, ETNK1, ETV7, EVA1B, EVX1, EXOSC10, EXOSC7, EXOSC8, EXT2, EYA4, FABP7, FAM135A, FAM13B, FAM161B, FAM163A, FAM171A1, FAM171A2, FAM184A, FAM20A, FAM20B, FAM219A, FAM227B, FAM53B, FANCF, FASN, FAT2, FBLN7, FBN1, FBXL14, FBXL15, FBXO2, FBXO3, FBXO33, FBXO6, FCF1, FDX1, FECH, FEM1C, FERMT1, FGF7, FGF9, FGFR1, FGFR1OP2, FHAD1, FHL2, FHL3, FIBIN, FILIP1, FJX1, FKBP14, FLRT3, FLT1, FLT3, FLVCR2, FMNL1, FOS, FOXA1, FRMD3, FRY, FSCN2, FSHB, FSIP1, FTO, FXN, FYCO1, FZD1, FZD2, G3BP1, GAA, GABRA2, GABRA4, GABRB1, GABRD, GABRG1, GADD45A, GALK2, GALM, GALNT15, GARRE1, GAS2, GASK1A, GBF1, GCC2, GEMIN2, GEMIN6, GFAP, GFPT2, GGCT, GH1, GINS1, GINS4, GJA1, GJA4, GJB3, GJC1, GK, GKAP1, GLB1, GLIS3, GLRA1, GM2A, GNA13, GNB1, GNG12, GNG5, GNL2, GNMT, GOLGA7, GOLT1B, GOPC, GP9, GPAT4, GPATCH1, GPATCH2L, GPATCH8, GPCPD1, GPD1L, GPI, GPR142, GPR157, GPR174, GPR176, GPR26, GPR39, GPR52, GPRC5C, GPS1, GPT2, GPX3, GRAMD4, GRIK3, GSTZ1, GTF3A, GTPBP10, GTSE1, GYS2, GZF1, H6PD, HACL1, HAO1, HBS1L, HDDC2, HDHD5, HDX, HEATR3, HEBP2, HECA, HELLS, HELZ, HES5, HEXIM1, HGS, HIBADH, HIF1AN, HINT3, HLF, HMGB1, HMGN3, HMGXB3, HMX2, HMX3, HNRNPA0, HNRNPAB, HNRNPH1, HNRNPLL, HOXA1, HOXA10, HOXA11, HOXA13, HOXA2, HOXA3, HOXA4, HOXA5, HOXA6, HOXA7, HOXA9, HRH1, HSD17B12, HSD17B4, HSF2, HSPH1, HTR1B, HTR6, HTRA1, HYCC2, HYI, IAPP, IARS1, IBTK, IER5, IFFO2, IFNGR1, IFT43, IFT88, IGBP1, IKBKB, IKZF5, IL12RB2, IL17D, IL17RA, IL1RAPL1, IL20RA, IL22RA2, IL23R, IMMP1L, IMPG1, INPP5B, INSIG2, INTS11, IPO13, IRAG2, IRAK1BP1, IRF2BPL, IRX5, ISCA2, ISLR, ISLR2, ISM1, ISM2, ISY1, ITFG1, ITGA8, ITM2A, ITPR2, JAG1, JAK1, JAK2, JAZF1, JDP2, KANK1, KAT2B, KAT6A, KATNAL1, KATNBL1, KAZN, KCNA10, KCNA2, KCNA3, KCNA4, KCNAB2, KCNH8, KCNJ16, KCNJ2, KCNJ8, KCNQ4, KCNU1, KCNV2, KCTD15, KCTD18, KCTD20, KDM4A, KDM5A, KERA, KIAA0319L, KIAA0408, KIAA1143, KIAA1328, KIAA1614, KIAA2013, KIF15, KIF16B, KIF18A, KIF18B, KIF19, KIF1B, KIF21A, KIF24, KIF25, KIF27, KITLG, KIZ, KL, KLHDC3, KLHL17, KLHL20, KLHL3, KLHL4, KMT2E, KPNA2, KRAS, KRIT1, L3MBTL3, LAMA1, LAMA2, LAMC1, LAMC2, LARS2, LATS2, LCA5, LCT, LDHB, LDLRAD3, LEPR, LEPROT, LETM2, LHPP, LHX4, LIMD1, LIMS1, LIN52, LIN7A, LIPG, LMBRD1, LMO2, LMTK1, LNX2, LONP2, LOXL1, LPAR3, LPAR4, LPCAT2, LRP3, LRPAP1, LRRC30, LRRC38, LRRC3B, LRRC45, LRRC47, LRRC4C, LRRC52, LRRIQ1, LRRN4, LRTM2, LSM1, LSM10, LSM14A, LSM7, LTBP2, LTC4S, LUM, LUZP2, LYPD1, LZIC, LZTFL1, MAB21L1, MAD2L2, MAFG, MAL, MAML1, MAN1A1, MANEAL, MAP2K6, MAP3K14, MAP3K5, MAP7, MAP7D1, MAPK9, MARCHF6, MARCO, MASP2, MBIP, MCAT, MCM6, MCM8, MCMDC2, MCOLN2, MCOLN3, MCRIP1, ME1, MEAF6, MED21, MED23, MED8, MERTK, METTL15, METTL25, METTL6, MFN2, MGAT4B, MGAT4C, MGAT5, MGST3, MIB2, MICAL3, MICOS10, MID1, MIER1, MILR1, MINDY3, MIPOL1, MKKS, MKRN2, MLANA, MLH3, MMD, MMEL1, MMP2, MMP23B, MOB1A, MOXD1, MPHOSPH8, MPL, MPPED1, MPPED2, MRPL12, MRPL16, MRPL2, MRPL20, MRPL3, MRPL57, MRPS14, MRPS15, MRPS5, MRPS9, MRTO4, MTA1, MTCH1, MTCL3, MTF1, MTFR1, MTFR2, MTHFD2, MTHFR, MTIF3, MTMR6, MTOR, MTRF1, MTUS2, MUL1, MXRA8, MYADML2, MYB, MYBL1, MYEF2, MYF5, MYF6, MYL12B, MYLK3, MYO1D, MYO5B, MYO6, MYORG, MYOT, MYOZ1, MYOZ3, MYRIP, N4BP1, N4BP2L1, NAA16, NADK, NALF2, NAPB, NARS1, NAT10, NBEA, NBL1, NCDN, NCF2, NCK2, NCKAP5, NCOA7, NDST1, NDST2, NDUFB3, NDUFB8, NEK10, NEK11, NEK9, NELL1, NETO2, NFATC3, NFKB2, NFYC, NGB, NGLY1, NHSL1, NIBAN1, NIF3L1, NINJ2, NINL, NKAIN2, NKAIN3, NKD1, NKIRAS1, NKX1-2, NKX2-1, NKX2-2, NKX2-8, NKX6-3, NME5, NMNAT1, NMNAT2, NMT1, NMT2, NMUR2, NOC2L, NOD1, NOG, NOL11, NOL6, NOL8, NOLC1, NOTUM, NOX1, NOXRED1, NPB, NPC2, NPHP3, NPHP4, NPHS2, NPL, NPLOC4, NPPB, NPTX1, NR1D2, NSD3, NTF3, NTS, NUDT19, NUDT2, NUP58, NUS1, ODF2L, OGN, OLFM4, OLIG3, OMD, ONECUT2, ORC2, ORC6, OSBP, OSBPL10, OSCP1, OTUD3, OVOL2, OXNAD1, OXSM, P2RY4, P4HB, PACS2, PACSIN2, PAK5, PAMR1, PAN3, PANK4, PAPPA2, PARP4, PARVB, PARVG, PATL1, PAX1, PAX2, PAX6, PAX9, PCDH17, PCDH19, PCDH7, PCDH8, PCTP, PCYT2, PDC, PDCD2L, PDCD5, PDE3A, PDE4B, PDE6G, PDE7A, PDE7B, PDGFRB, PDHX, PDLIM1, PDPN, PDS5B, PDX1, PDZD11, PECAM1, PEF1, PEPD, PEX10, PEX14, PEX26, PEX6, PEX7, PGD, PGF, PGGT1B, PGLYRP2, PGM3, PGS1, PHF10, PHIP, PHKB, PI16, PIK3C3, PIK3CD, PIK3R4, PINK1, PIP5K1B, PITPNC1, PITX3, PKD2L1, PKD2L2, PKIB, PLA2G15, PLA2G4A, PLAT, PLCB1, PLCB4, PLCD3, PLCH2, PLCL1, PLCL2, PLEKHA1, PLEKHA2, PLEKHA8, PLEKHF1, PLEKHM1, PLEKHN1, PLN, PLOD1, PLPBP, PLPP5, PLXNA2, PML, PNN, POC1B, POF1B, POFUT4, POLG2, POLR1B, POLR3F, POMGNT2, POMP, POMT2, POP4, POU3F4, PP2D1, PPARG, PPFIA2, PPFIBP1, PPIL3, PPP1R3A, PPP2R5D, PPP3CB, PRDM16, PRDM2, PRKACB, PRKAR1A, PRKCA, PRKCZ, PROM2, PRR15, PRR5L, PRSS35, PSD, PSMB2, PSMD11, PSMD12, PSPC1, PSTK, PTER, PTK7, PTP4A2, PTPRF, PTPRK, PTPRQ, PUM3, PUSL1, PYGB, PYROXD1, QSOX1, R3HDM1, RAB11FIP1, RAB11FIP4, RAB2A, RAB3GAP1, RAB5A, RABGAP1L, RAC3, RACK1, RAD52, RAF1, RAG1, RAG2, RALGAPA2, RALGPS2, RANBP2, RARB, RASAL2, RASAL3, RASGEF1C, RASL11A, RASSF8, RASSF9, RAVER2, RBFOX3, RBL2, RBM22, RBP7, RC3H1, RCL1, RCN1, RDX, RECQL, REP15, REPS1, RER1, RERE, RFC3, RFNG, RFTN1, RFX3, RFX6, RFXAP, RGCC, RGL1, RGS16, RGS18, RGS8, RGS9, RGS9BP, RGSL1, RHBDL3, RHOT1, RHPN2, RIC1, RIMS3, RIN2, RNASEL, RNASET2, RNF130, RNF135, RNF146, RNF17, RNF186, RNF2, RNF207, RNF213, RNF217, RNF223, RNF6, ROR1, ROS1, RPE65, RPF1, RPGRIP1L, RPL15, RPL17, RPL21, RPL22, RPS12, RPS14, RPS6KA2, RPS6KA6, RPS6KL1, RPSA, RPTOR, RRBP1, RSPO1, RSPO3, RSU1, RUFY1, RUNDC3B, RWDD2A, RXFP2, RYR3, SACM1L, SALL1, SAMD11, SAMD3, SAMM50, SAP18, SATB1, SATB2, SCD, SCN4A, SCPEP1, SCRN1, SCUBE1, SDF4, SDK2, SEC16B, SEC23A, SEC24C, SEC31B, SECISBP2L, SEMA6A, SEMA6D, SENP6, SERBP1, SERINC1, SERPINC1, SERTM1, SF3A3, SFPQ, SFRP1, SGIP1, SGK1, SGK3, SGO1, SGO2, SGSH, SH3BGRL, SH3BGRL2, SH3BP5, SHANK2, SHC4, SHCBP1, SHISA2, SHISAL1, SIAH1, SKA3, SKAP2, SLC12A1, SLC12A4, SLC16A3, SLC16A6, SLC17A6, SLC18B1, SLC1A1, SLC1A2, SLC24A3, SLC24A5, SLC25A10, SLC25A18, SLC25A21, SLC25A33, SLC25A38, SLC25A40, SLC26A11, SLC2A12, SLC2A13, SLC2A5, SLC35D3, SLC35E2B, SLC35F1, SLC35F5, SLC36A1, SLC38A10, SLC39A11, SLC46A3, SLC4A5, SLC4A7, SLC5A12, SLC5A7, SLC66A1, SLC6A1, SLC6A11, SLC6A12, SLC6A15, SLC6A2, SLC6A20, SLC6A7, SLC6A9, SLC7A1, SLC7A10, SLC7A9, SLC8A1, SLCO1A2, SLCO1C1, SLIRP, SMAD7, SMAD9, SMAP1, SMAP2, SMARCA2, SMG7, SMIM12, SMOC2, SMPDL3A, SMURF2, SNAP91, SNIP1, SNRK, SNW1, SNX10, SNX20, SNX5, SOAT1, SOCS3, SORBS1, SOX5, SOX9, SPARC, SPART, SPATA1, SPATA6L, SPATS2L, SPSB1, SPTLC2, SPTLC3, SQSTM1, SRF, SRI, SRM, SRP14, SRPK2, SRPX2, SRSF3, SRSF7, SSPN, SSTR1, SSTR2, SSTR4, SSU72, SSX2IP, ST3GAL3, ST6GAL2, ST8SIA1, ST8SIA3, ST8SIA6, STAR, STARD13, STEAP1, STEAP2, STEAP4, STIM2, STK38, STK38L, STK40, STOML1, STRA6, STX3, STX6, STX7, STXBP4, SUGT1, SULT4A1, SUPT20H, SUSD5, SUZ12, SVIP, SYDE2, SYN2, SYNDIG1, SYNDIG1L, SYNPO, SYNPO2L, SYTL4, SZT2, TAAR1, TAAR5, TAB3, TACC1, TAMM41, TARDBP, TASP1, TAX1BP1, TBC1D16, TBC1D19, TBC1D22A, TBC1D32, TBC1D5, TBC1D9B, TBPL1, TBX22, TCAIM, TCF21, TCOF1, TDRD12, TDRD5, TEFM, TEKT2, TENT4B, TENT5A, TENT5D, TET3, TEX2, TFAP2E, TGFB3, TGFBRAP1, TGM4, THBD, THBS1, THBS2, THEMIS, THRAP3, THRB, THSD7B, THUMPD2, TIE1, TIMP2, TIMP4, TINAGL1, TJP2, TK1, TM2D2, TM7SF3, TMC2, TMC6, TMCO4, TMED10, TMED7, TMED8, TMEM100, TMEM108, TMEM121B, TMEM125, TMEM158, TMEM163, TMEM200A, TMEM200C, TMEM240, TMEM35B, TMEM51, TMEM52, TMEM63C, TMPPE, TMTC2, TMTC3, TMX4, TNFAIP3, TNFAIP8, TNFRSF18, TNFRSF1B, TNFRSF8, TNIP1, TNMD, TNN, TNR, TOM1L1, TOP2B, TOPAZ1, TOPBP1, TOR1AIP1, TOR1AIP2, TOR3A, TOX3, TP73, TPBG, TPD52L1, TPGS2, TPR, TPRG1L, TRAF6, TRAK1, TRAPPC3, TRAPPC6B, TRDMT1, TRIL, TRIM25, TRIM36, TRIM41, TRIM55, TRMT11, TRMT6, TRMU, TSEN15, TSEN2, TSHZ3, TSPAN10, TSPAN19, TSPAN6, TSPO, TTC17, TTC34, TTK, TTL, TTLL1, TTLL12, TTLL2, TTLL5, TTLL7, TTPA, TTYH2, TXLNB, TXNL1, TYW5, UBA2, UBA5, UBAP1, UBAP2, UBE2E1, UBE2J2, UBE2R2, UBE3D, UBE4B, UBIAD1, UBL3, UBQLN1, UBR4, UBXN10, UBXN4, UCK2, ULK4, UNC5D, URI1, USP18, USP36, USP54, USPL1, UTP11, UTP6, UXS1, VASH1, VCF1, VCPIP1, VDAC3, VGLL2, VIM, VIPAS39, VLDLR, VNN1, VPS13D, VPS35, VRTN, VSX1, VSX2, VWA1, VWA5B1, VWA8, VWF, WASF3, WBP4, WDR27, WDR7, WDR88, WIPF3, WIPI1, WIZ, WNK1, WNT5B, WNT8B, WRAP73, WT1, WTIP, WWC3, XCR1, XKRX, XPO4, XPR1, XRN2, YLPM1, YRDC, YTHDF3, ZBTB14, ZBTB37, ZC2HC1C, ZC3H12A, ZC3H12C, ZC3H6, ZDHHC20, ZDHHC22, ZDHHC3, ZMAT4, ZMYM2, ZMYM4, ZNF207, ZNF385D, ZNF410, ZNF423, ZNF507, ZNF536, ZNF711, ZNF804B, ZNG1A, ZNRF2, ZRANB1, ZRANB3
Column: supp_evv119_Supplemenmtary_Tables.xlsx-SupplementaryTableS1-Chicken_Gene_Name
Caption: Supplementary Data

Paper: PMC4524486 (part 1 of 2)
